Source: Rummagene, which extracts columns of genes from supplementary tables. Genes are given as human symbols even where the study used another organism, and not in the table's order.

Genes (34): ACTG2, AGR2, ANGPT2, BGN, C7, CD200, CLDN4, CLDN5, COL18A1, COL1A2, COL3A1, COL4A1, COL4A2, EMCN, ENG, GJA4, IFI27, IGFBP7, KRT15, KRT17, KRT18, KRT19, KRT7, KRT8, MT1A, MYH11, NRP1, PDGFRB, PTGDS, RGS5, SELE, THY1, VIM, VWF
Column: mmc1.docx-4-Marker; mmc1.docx-6-gene; mmc1.docx-7-gene

Genes (54): ACTA2, ACTG2, APOD, BGN, C1S, C7, CDH5, CFD, CLDN5, COL1A2, DST, EGR1, EMCN, ENG, FBLN1, FBLN2, FGF2, GJA4, ID1, IER3, IFI27, IGF1, KLK2, KLK3, KLK4, KRT14, KRT15, KRT17, KRT18, KRT19, KRT5, KRT8, MSMB, MT1A, MYH11, MYL9, NKX3-1, NPY, PDGFRA, PLA2G2A, PTGDS, RDH11, RGS5, S100A2, S100A6, SELE, STEAP2, TAGLN, THY1, TNFAIP6, TP63, TPM2, VIM, VWF
Column: mmc1.docx-9-Marker

Paper: PMC11295451
